Paper: PMC5531611
Source: Rummagene, which extracts columns of genes from supplementary tables. Genes are given as human symbols even where the study used another organism, and not in the table's order.

Column: NIHMS867766-supplement-supp_table10.xlsx-CompPASS-Bait; NIHMS867766-supplement-supp_table10.xlsx-ExperimentMethods-Bait
Caption: analysis. Spectral count and CompPASS score data for the MCF10A dataset is provided in **Supplemental Data Table 10**
Genes (9): FRMD6, MAGI1, NF2, PALS1, PATJ, PDLIM7, PTPN14, WWC1, YAP1

Column: NIHMS867766-supplement-supp_table10.xlsx-CompPASS-Symbol
Caption: analysis. Spectral count and CompPASS score data for the MCF10A dataset is provided in **Supplemental Data Table 10**
Genes (168): ABRAXAS2, ACTN1, ACTN2, ACTN4, ADPRS, AGRN, AMOTL1, AMOTL2, ANLN, AP3B1, AP3D1, AP3M1, APBB2, APC, APP, ARHGAP45, AZGP1, BCAP31, BCR, C11orf52, CACYBP, CALML3, CAMSAP3, CAST, CCDC9, CCT6B, CHD1, CHD9, CIT, CNOT9, CPS1, CRYBG2, CWC22, CYFIP2, DAG1, DBR1, DCAF1, DDA1, DOCK4, EEF1A2, ELMO2, ERP44, FAM110C, FAM124A, FAS, FAT2, FBN2, FCHSD2, FLNC, FRMD6, GAA, GNB1, GNB4, GOLGA2, GTF2I, H2AX, H2AZ1, HOMER1, HOMER2, HOMER3, HOXA5, HSPA2, HSPG2, IGSF9, IQSEC1, KLF5, KPNA4, KPRP, KRT13, KRT26, KRT28, KRT4, KRT6B, KRT6C, KRT71, KRT73, KRT74, KRT77, KRT81, LDHAL6A, LIN7A, LIN7B, LIN7C, LRRC1, MAGI1, MAGI2, MAK16, MAPK1, MLH1, MPDZ, MPRIP, MVB12A, MYCBP, NAF1, NEDD4L, NEK9, NET1, NF2, OTUD7B, PALLD, PALMD, PALS1, PARD3, PARD6G, PATJ, PCDH1, PDLIM5, PDLIM7, PGLS, PKP4, PLEKHA6, PLEKHG5, PMS1, PMS2, PNN, POLR3A, PPP1CA, PRKAR1A, PRKCI, PRKCZ, PTGES3, PTPN14, PTPN21, RABL6, RANGAP1, RAPGEF2, RAPGEF6, RASSF8, RPL26L1, SAP18, SDC1, SDC4, SFN, SHMT1, SHROOM3, SORL1, SPPL2C, SPTB, SRRM2, TEAD1, TEAD2, TEAD3, TEAD4, TMA16, TP53BP2, TP63, TSC1, TSG101, TTYH3, TUBB1, TULP4, TWF1, UBAP1, UBE2O, USP24, USP6NL, VPS28, VPS37A, VPS37B, VPS37C, WBP2, WWC1, WWC3, YAP1, YWHAE, ZCCHC10, ZRANB2, ZYX

Column: NIHMS867766-supplement-supp_table9.xlsx-RAW_TMT_Data-Gene_Symbol
Caption: function, while the V626F mutant displayed interactions similar to wild-type (Extended Data Fig. 10d,g–i, **Supplementary Table 9**)
Genes (9): CAPZA1, CAPZA2, CAPZB, SNX1, SNX2, WASHC2C, WASHC3, WASHC4, WASHC5

Column: NIHMS867766-supplement-supp_table9.xlsx-Calculation_Summary-Gene_Symbol
Caption: function, while the V626F mutant displayed interactions similar to wild-type (Extended Data Fig. 10d,g–i, **Supplementary Table 9**)
Genes (7): CAPZA1, CAPZA2, SNX1, SNX2, WASHC2C, WASHC3, WASHC5

Column: NIHMS867766-supplement-supp_table2.xlsx-HCT116_Data-Prey_Symbol
Caption: for discovery of new interactions (see Extended Text in the METHODS section; see also **Supplementary Table 2**)
Genes (127): ABLIM1, ACTN3, ARHGEF6, ARHGEF7, ARMC8, BAG5, BTBD1, CARNMT1, CCNA2, CDK2, CDK2AP1, CDK5RAP1, CHD4, CKAP4, CKS1B, CTBP2, DLG1, DOCK6, DOCK7, DTL, ELP4, ELP5, ELP6, EMC1, EMC10, EMC2, EMC3, EMC4, EMC6, EMC7, EMC8, EMC9, EML1, EML4, FBXO28, FEM1A, GATAD2A, GATAD2B, GDF15, GID4, GID8, GIT1, GIT2, GLE1, H2BC1, HAGHL, HDAC1, HDAC2, HOMER1, HOMER3, HSPA8, HTRA2, KLHL15, LENG9, LIN7A, LIN7C, LRCH1, LRCH3, MAEA, MAP3K7, MBD2, MBD3, MKLN1, MKRN2, MMGT1, MPP2, MTA1, MTA2, MTA3, NEDD1, NLN, NUFIP1, NUP42, OSBPL1A, PACS1, PACS2, PAK1, PAK2, RANBP10, RANBP9, RBBP4, RBBP7, RCCD1, RMND5A, RMND5B, RNF113A, RPS4Y1, SCAND1, SFN, SH3KBP1, SKI, SKP2, SMTNL2, SPECC1L, TAB1, TCEAL9, TENT4A, TMCC3, TOMM70, TRAF7, TUBA3C, WDR26, WDR37, YPEL5, YWHAB, YWHAE, YWHAG, YWHAH, YWHAQ, YWHAZ, ZBTB2, ZBTB25, ZC3H18, ZCCHC2, ZER1, ZKSCAN1, ZKSCAN3, ZMYND19, ZNF197, ZNF215, ZNF219, ZNF232, ZNF24, ZNF445, ZNF483, ZNF496, ZNHIT3

Column: NIHMS867766-supplement-supp_table2.xlsx-HCT116_Data-Bait_Symbol
Caption: for discovery of new interactions (see Extended Text in the METHODS section; see also **Supplementary Table 2**)
Genes (12): CARNMT1, ELP6, EMC3, FBXO28, LRCH3, MPP2, RMND5A, SMTNL2, WDR37, ZNF219, ZNF483, ZNHIT3

Column: NIHMS867766-supplement-supp_table2.xlsx-14-3-3_Data-Prey_Symbol
Caption: for discovery of new interactions (see Extended Text in the METHODS section; see also **Supplementary Table 2**)
Genes (434): ABI2, ABL1, ABLIM1, AFDN, AGAP1, AGAP3, AKAP13, AKAP17A, AKT1S1, ALS2, AMOTL2, AMPD2, ANKS1A, APC, ARAF, ARHGAP19, ARHGAP21, ARHGAP23, ARHGAP32, ARHGEF16, ARHGEF17, ARHGEF2, ARHGEF4, ARHGEF6, ARHGEF7, ATAT1, ATG9A, ATXN1, ATXN1L, BAD, BAIAP2, BAZ1A, BCLAF1, BCR, BECN1, BRAF, BRD1, C1orf226, C2CD2L, CAMSAP2, CBARP, CBL, CBX4, CBY1, CCDC6, CCDC88A, CCNY, CCSER2, CDC14A, CDC25A, CDC25B, CDC25C, CDC42BPA, CDC42BPG, CDK12, CDK14, CDK17, CDK18, CDR2L, CEP112, CEP170, CEP78, CEP89, CEP95, CFAP410, CGN, CGNL1, CHAF1A, CIC, CKAP5, CLASP1, CLASP2, CLK1, CLK2, CLK3, COBLL1, CPAP, CRTC1, CRTC2, CRTC3, CWC22, CYFIP2, CYLD, CYTH1, CYTH2, DAB2IP, DCP1A, DCP1B, DDX6, DENND2B, DENND2C, DENND4A, DENND4C, DEPDC1B, DLG5, DMTN, DMWD, DOCK11, DOCK7, DOCK9, DYRK1A, DZIP1, DZIP1L, EDC3, EIF4E2, EML3, EPB41, EPB41L1, EPN2, EPPK1, ERC1, ERRFI1, EXO1, F2, FAM110B, FAM117A, FAM117B, FAM13A, FAM53B, FAM53C, FBXO45, FGA, FGB, FGD6, FGG, FLCN, FOXK1, FOXO1, FOXO3, FOXO4, FOXO6, FRMD4A, FRMD6, FRYL, GAB2, GAPVD1, GIGYF1, GIGYF2, GIT1, GIT2, GLCCI1, GPBP1L1, GRB10, GRID2IP, GRIP1, GSK3A, HBB, HDAC4, HDAC5, HDAC7, HECTD4, HERC1, HIVEP1, HIVEP2, HOMEZ, HPCAL1, INPP5E, IRS1, IRS2, ISCU, ITPKB, ITPRID2, KIAA0930, KIF13B, KIF1B, KIF1C, KIF21B, KIF23, KIF5A, KIF5B, KIF5C, KIF7, KLC1, KLC2, KLC3, KLC4, KLHDC2, KSR1, LATS1, LATS2, LBR, LCA5, LMO7, LPIN1, LPIN3, LRCH2, LRFN1, LRFN4, LSR, LUZP1, LZTS2, MACIR, MAGI1, MAP2K1, MAP3K15, MAP3K2, MAP3K20, MAP3K3, MAP3K5, MAP3K6, MAP3K7, MAP7, MAP7D1, MAPKAP1, MARK1, MARK2, MARK3, MAST1, MAST2, MAST3, MEX3B, MEX3C, MICALL1, MIIP, MITF, MLXIP, MPRIP, MTCL2, MTM1, MTMR10, MTMR3, MTMR4, MYCBP2, N4BP3, NADK, NAV1, NCKAP1, NDRG1, NEDD4L, NEK1, NF1, NHSL1, NHSL3, NKAP, NKTR, NOLC1, NUMBL, OSBPL3, OSBPL6, PABIR1, PABIR2, PACS1, PACS2, PAK4, PANK2, PARD3, PARP8, PEAK1, PFKFB2, PFKFB3, PFKFB4, PHACTR2, PHACTR4, PHF3, PHLDB2, PI4KB, PIK3C2A, PIK3C2B, PIK3C3, PKP2, PLCH1, PLEKHA2, PLEKHA3, PLEKHA5, PLEKHA7, PLEKHG2, PLEKHG3, PLEKHG5, PLEKHM3, PLEKHO2, PLG, PLK4, PPFIA1, PPFIBP1, PPFIBP2, PPHLN1, PPIL2, PPIP5K1, PPIP5K2, PPM1H, PPP1R12A, PPP1R3D, PRAG1, PRICKLE3, PRKD2, PRP4K, PRR5, PSD3, PTOV1, PTPN13, PTPN14, PTPN21, PTPN3, R3HDM1, R3HDM2, RAB11FIP1, RAB11FIP2, RABEP1, RABGEF1, RACGAP1, RADIL, RAF1, RAI14, RALGPS2, RASAL2, RASSF8, RB1CC1, RBM15B, RBM7, REEP3, REEP4, RFX7, RGS12, RHBDF2, RHPN2, RICTOR, RIMS3, RIPK4, RMDN2, RMDN3, RUBCN, SACK1B, SACK1G, SAMD4A, SAMD4B, SASH1, SERPINA1, SFN, SH2D3A, SH3BP4, SH3BP5L, SH3PXD2A, SH3RF1, SH3RF3, SHB, SHCBP1, SHKBP1, SHROOM1, SHROOM2, SHROOM3, SIK3, SIPA1, SIPA1L1, SIPA1L2, SIPA1L3, SLAIN1, SLAIN2, SLC4A7, SMTNL2, SORBS1, SPATA18, SPECC1L, SPEG, SPIRE1, SPIRE2, SPRYD3, SRGAP1, SRGAP2, SRRM1, SRRM2, SRSF1, SRSF10, SRSF12, SRSF8, SSX2IP, STOX2, SUCO, SYDE2, SYNGAP1, SYNJ2, TAB2, TAB3, TANC2, TAOK1, TBC1D1, TBC1D22B, TBC1D25, TBC1D4, TBC1D7, TCF20, TESK2, TFE3, TFEB, TIAM1, TJP2, TP53BP2, TRA2A, TRAPPC10, TRAPPC14, TRAPPC9, TRIP11, TSC1, TSC2, TSLIG2, TTC28, TTLL7, UACA, ULK1, USP12, USP21, USP22, USP43, USP54, USP8, UVRAG, VASH2, VIRMA, VPS13D, VTN, WASF1, WASF2, WASF3, WDR20, WDR37, WDR62, WEE1, WNK1, WNK2, WWC1, WWC2, WWTR1, YAP1, YWHAB, YWHAE, YWHAG, YWHAH, YWHAQ, YWHAZ, ZBTB21, ZC3H13, ZCCHC8, ZFP36L2, ZNF395, ZNF638

Column: NIHMS867766-supplement-supp_table2.xlsx-14-3-3_Data-Bait_Symbol
Caption: for discovery of new interactions (see Extended Text in the METHODS section; see also **Supplementary Table 2**)
Genes (5): YWHAB, YWHAG, YWHAH, YWHAQ, YWHAZ
